Paper: PMC10010336 (part 3 of 3)
Source: Rummagene, which extracts columns of genes from supplementary tables. Genes are given as human symbols even where the study used another organism, and not in the table's order.

Column: crc-21-0100-s06.xlsx-Sheet1-Unnamed_4
Caption: comprising of 635, 293, 279, 274, and 188 proteins, respectively, were identified (Fig. 2A; **Supplementary Table S4**)  Proteins members of modules M1-M5  Click here for additional data file
Genes (188): HLA-DRB3, RNASE2, AZU1, TMEM35A, ARHGAP25, CELF2, S100A12, TUBB2B, LILRB4, CTSS, FOLR2, MMP8, HLA-B, CD38, SBSPON, RAP2C, NAIP, HLA-DQB1, CLC, GIMAP7, MPEG1, RASSF2, GRAP2, SERPINB10, CRISP3, SH2D1A, C3AR1, MOXD1, CALHM6, SIRPA, GPSM3, LGALS9, SKAP2, FGL2, MPO, TLR2, CTSG, ZAP70, CD48, RENBP, VSIG4, NCF4, AIF1, HVCN1, TRAF1, PARVG, EVI2B, FCER1G, PSD4, IDO1, SKAP1, HCLS1, FCN1, TRAF3IP3, IQCB1, CORO1A, RAC2, ARHGAP9, HCK, NGFR, HLA-DMA, TBXAS1, APBB1IP, EVL, LTF, ABRACL, TLR7, NLRC4, GLIPR2, ADA2, PLPP1, LCK, PADI4, CHIT1, FYB1, ICAM1, PRTN3, MNDA, S100A9, TMEM119, ABI3BP, SEPTIN6, BMX, ITGAL, GIMAP4, STX11, CSF1R, INPP5D, SERPINB9, IRF8, MMP9, RIN3, CD93, CARD16, GNB4, DOCK2, LRRC25, LAIR1, CD3E, TCL1A, FCGR2A, ST6GAL1, HPGDS, MS4A1, RAB37, LCP2, RIPOR2, CD14, PLEKHO1, CHI3L1, RAB7B, FABP3, GRAP, SPN, FGR, CYFIP2, FRZB, CD163, NCKAP1L, CYBB, ITGB7, WDFY4, BCL2, SEPTIN1, GABARAPL2, ADAM28, RAB39A, STARD5, VEZF1, ITGAX, BPI, CR1, CAMP, ACAP1, ART4, CD247, WAS, GZMK, PADI2, STMN2, RETN, IL16, CD74, S100A8, SIGLEC9, CD180, EFHD1, LIPA, RGS14, APOBEC3C, PRAM1, BIN2, NPL, FHL5, RFTN1, GAL3ST4, MZB1, PIK3CD, ITGAM, ARG1, PRKCB, CYTH4, HLA-DOB, ADA, GPNMB, PDE1A, SPI1, LCP1, CD3D, PRKCH, HACD4, CPM, FCGR1A, NINJ1, ARHGAP15, GAS7, THBS4, APOL3, CYP4F3, HLA-DRA, PLEK, GZMA, PTPRC, CD84, RGS19, GBP5, LSP1, PLCB2
